Paper: PMC11667676
Gene lists read by software from the paper's tables and supplementary files (Rummagene). Names were converted to human gene symbols, whatever the organism studied; row order is not kept.

Column: DD-004-D4DD00311J.nxml-Table_1-Task
Genes (7): DRD3 FEN1 MAP4K2 OPRM1 PIM1 PIN1 VDR

Column: DD-004-D4DD00311J-s002.xlsx-Class_hyperparam-dataset
Genes (5): DRD3 FEN1 MAP4K2 PIN1 VDR
